Gene lists read by software from the paper's tables and supplementary files (Rummagene). Names were converted to human gene symbols, whatever the organism studied; row order is not kept.

Genes (12): CYP11A1, IFNG, HSD17B1, CDX2, THY1, VIM, ACTB, GCM1, NANOG, POU5F1, SOX2, GAPDH
Column: fvets-08-706106.nxml--Gene
Caption: for 30 min. Primary antibodies were incubated overnight at +4°C (for working dilutions see **Table 2**)  List of antibodies and working dilutions used for immunocytochemical analysisCDX2KRT7HSD17B1INFGNANOGOCT4VIM

Genes (6): NANOG, KRT7, VIM, CDX2, POU5F1, HSD17B1
Column: fvets-08-706106.nxml--Antibody

Paper: PMC8326560
